Gene lists read by software from the paper's tables and supplementary files (Rummagene). Names were converted to human gene symbols, whatever the organism studied; row order is not kept.

Genes (14): ARHGEF37 AURKA E2F3 FBXL17 GADD45B ITPR1 MITF RAI2 RBPMS2 SECISBP2L SORCS1 SOX9 TFDP1 TXNIP
Column: 12859_2019_Article_3230.nxml--Molecule
Caption: listed the top 20 candidate molecules for both ESCA and STAD (Tables 5 and **6**)  Top 20 candidate molecules for STADCNN1hsa-miR-15a-5pREEP1DTNAFOXP2hsa-miR-188-5phsa-miR-590-3pDLG2KCNMA1RELNCFL2hsa-miR-590-5pNECAB1PRICKLE2TUSC3hsa-miR-424-5pGPRASP2MEIS1MAPK10PCSK2

Genes (15): CFL2 CNN1 DLG2 DTNA FOXP2 GPRASP2 KCNMA1 MAPK10 MEIS1 NECAB1 PCSK2 PRICKLE2 REEP1 RELN TUSC3
Column: 12859_2019_Article_3230.nxml--Molecules

Genes (72): ADGRB3 ARHGEF37 ARID5B ARRDC4 ASTN1 AURKA C3orf18 CBX4 CEACAM1 CHRM2 COL4A1 CORO2B CPEB4 CXCL12 DHFR E2F1 E2F3 ELL2 ESR1 ETV6 FAM110B FAM117A FAT3 FBXL17 FMN2 FOXF2 FOXP2 FOXP3 FRY GADD45B GATA2 GRIA1 IGFBP5 INPP5A ITPR1 KCNMA1 KIT MAP2 MAPK10 MITF MKNK2 MS4A2 MYC NBEA NPAS4 NPTX1 PAK5 PCDH7 PCDH9 PDK4 PITPNC1 PITPNM2 PLPP3 PRICKLE2 PTPRS RAB11FIP2 RAI2 RBPMS2 REEP1 RSPO2 SASH1 SECISBP2L SOBP SORCS1 SOX9 SRPX SYTL4 TFDP1 TMEM255A TXNIP ZBTB4 ZNF385B
Column: 12859_2019_3230_MOESM2_ESM.xls-ESCA-molecules
Caption: We listed the top **2**  Additional file 2. This .xls is a detail description of all candidate molecules

Genes (111): ADCYAP1 ADGRD1 ALDH1A2 ARHGEF37 ARLN ASTN1 BACH2 BCL2 BNC2 BTF3 CACNA1H CALD1 CAV1 CDK1 CDKN1C CFL2 CNN1 CXCL12 CYP1B1 DLG2 DMD DTNA DUSP1 E2F1 EGR1 ELL2 EPHA4 ESR1 ETS1 FAM110B FAM117A FANCD2 FMN2 FNBP1 FOXF2 FOXN3 FOXO1 FOXP2 FOXP3 GADD45B GATA3 GPRASP2 HDAC4 HK2 HPSE2 ING4 ITGA9 JUN KAT2B KCNMA1 KIT KL LRFN2 MAP3K20 MAPK10 MAPT MECP2 MEIS1 MITF MPDZ MYB NBEA NDRG4 NECAB1 NR3C1 NRXN1 PAK5 PALLD PCDH10 PCDH9 PCSK2 PDK4 PGM2L1 PKIA PPM1H PRICKLE2 RAI2 RAP1A RBM24 RECK REEP1 RELN RET RGS4 RHOB RNF213 RSPO2 SATB1 SERPINE1 SLC39A10 SLC6A15 SMAD2 SMAD4 SOX10 SRF SRPX STXBP5L SYN2 TAL1 TCF4 TCF7L1 TENT5B TLE4 TP73 TUSC3 TWIST1 TXNIP VEGFD ZBTB16 ZDHHC23 ZNF367
Column: 12859_2019_3230_MOESM2_ESM.xls-STAD-molecules
Caption: We listed the top **2**  Additional file 2. This .xls is a detail description of all candidate molecules

Paper: PMC6936086
